Paper: PMC9882100
Source: Rummagene, which extracts columns of genes from supplementary tables. Genes are given as human symbols even where the study used another organism, and not in the table's order.

Column: media-1.xlsx-S9-CODEX-Abbreviated_Name
Caption: first used IMC experiments measuring 33 proteins in pancreata from T1D and non-diabetic donors (**Tables S1**)
Genes (17): AIF1 ARG1 CD14 CD163 CD34 CD4 CD8A CDH1 CHGA GCG GHRL MCAM MRC1 PECAM1 PPY PTPRC SST
